Paper: PMC9280915
Gene lists read by software from the paper's tables and supplementary files (Rummagene). Names were converted to human gene symbols, whatever the organism studied; row order is not kept.

Column: Table_3.xlsx-Sheet1-Supplementary_Table_3_Transcripts_correlating_with_globosides_GB3_GB4_and_CEs_Related_to_Figure_5B
Caption: 52 transcripts respectively, that specifically correlate with each lipid class ( Figure 5B ; **Supplementary Table 3**)  Click here for additional data file
Genes (731): AAMP, ABCB1, ABCC3, ACADS, ACAT2, ACSF2, ADAMTS15, ADAMTS2, ADAMTS8, ADCY4, ADD3, ADGRV1, ADPRM, ADSS1, AFG1L, AGAP1, AGAP5, AGAP9, AGER, AGFG1, AHCYL2, AIFM3, AK3, AK8, AKAP7, AKR7A3, AKT2, ALB, ALDH8A1, AMIGO3, ANKDD1B, ANKRA2, ANKRD10, ANKRD36B, ANKRD53, ANXA9, AOC2, AOC3, APBA2, APLP2, APOO, APP, ARF3, ARHGAP11B, ARHGAP42, ARIH1, ARL17B, ARSG, ASB1, ASTN2, ASXL1, ATAD3B, ATE1, ATG10, ATG12, ATP11C, ATP1B4, ATR, AURKB, AUTS2, AVIL, AXDND1, AXL, AZU1, B2M, BAALC, BCL2L11, BMP8B, BORCS7, BPHL, BRMS1, BRSK2, BTBD8, BTBD9, BTLA, BTN2A2, BTN3A2, C11orf21, C15orf61, C17orf58, C1QTNF3, C1orf159, C22orf42, C3orf80, C4B, C4orf33, C4orf36, C5orf47, CACNB3, CALCOCO1, CALHM3, CARD14, CARNS1, CASK, CATSPER3, CATSPERG, CC2D2A, CCDC17, CCDC184, CCDC24, CCDC40, CCDC74A, CCN2, CCNC, CCZ1B, CD101, CD226, CD247, CD69, CD79B, CD81, CD86, CDC14A, CDC25C, CDC6, CDCA4, CEL, CELSR2, CENPK, CEP128, CEP57L1, CEP72, CFAP161, CFAP410, CFH, CFL2, CGREF1, CHD1, CHD7, CHN1, CHRNA10, CHRNA7, CIB2, CLCN2, CLCNKA, CLDN11, CLEC12A, CLGN, CLMB, CLMP, CMTM6, COCH, COL1A1, COL1A2, CPAMD8, CPE, CPNE1, CREG2, CRHBP, CRPPA, CRTAM, CSF2RA, CST6, CSTPP1, CTDSPL, CTSS, CTSV, CXCR3, CYP2D7, CYSLTR2, DACT1, DCAF16, DCDC2, DCTN5, DDHD2, DDIAS, DDIT4, DDIT4L, DEFB1, DEMA1, DENND3, DEPDC1, DHCR7, DHFR, DHRS12, DIPK1A, DIXDC1, DLX3, DMWD, DNAH14, DNAJC12, DNAL1, DPY19L3, DUSP12, DUSP19, DYNC1LI2, DYNLRB2, DYNLT2, DYNLT5, DZANK1, EBF4, EDNRB, EFCAB7, EFHC2, EIF2B2, EIF5A2, ELAVL4, ELMO3, ELOVL3, EMB, ENPP2, EPB41L5, EPG5, EPHB1, EPM2A, EPS8L2, ERMN, ESPL1, EVC2, F2RL3, FAABTP, FAM117B, FAM124B, FAM135B, FAM185A, FAM3C, FAM86B1, FAM8A1, FANCC, FANK1, FASLG, FBLN5, FBXO15, FBXO16, FBXO3, FBXW7, FLACC1, FMC1, FN3K, FOXO4, FTCDNL1, FUZ, FZD3, GABPB2, GAD1, GALNS, GALNT3, GASK1A, GCOM1, GGACT, GIMAP8, GINS4, GJA3, GJB2, GLDN, GLIS3, GNB5, GNG12, GNG7, GOLGA6L4, GOLGA8Q, GPHN, GPR146, GPR173, GSDMB, GTF2H2, GTF2H3, GTF2IRD2B, GUSB, GYPC, H2BC11, HAL, HASPIN, HCN2, HDHD3, HECA, HECTD4, HES1, HIKESHI, HIP1, HMMR, HOMER1, HORMAD1, HPF1, HPX, HRH1, HSBP1L1, HSD17B8, HSDL2, HSF2BP, HSPA8, HTR2B, HUS1, IER5, IFI6, IFNG, IFNLR1, IFT140, IFT43, IFT57, IL19, IL20RB, IL36R, IMPA1, INKA1, INTS12, IPCEF1, IQCN, IRAG1, ISM2, ITFG1, ITGA1, ITPKC, KAT2B, KATNAL2, KCND1, KIAA0825, KICS2, KIF18A, KIF21A, KIF21B, KLC4, KLF2, KNSTRN, KPNA5, KRT18, KSR1, L1CAM, LANCL2, LAYN, LCMT2, LDAF1, LDHD, LDLRAD2, LEPROT, LIMCH1, LLGL2, LMBRD1, LRFN1, LRFN4, LRMDA, LRRC20, LRRC32, LRRC37A3, LRRC37B, LRRC63, LRTOMT, LTBP1, LTBP3, LTC4S, LTK, LYPD3, LYZ, LZTFL1, MADCAM1, MAGEE1, MAGI3, MALL, MAP3K15, MAP3K6, MAP3K9, MAP4K1, MAP7, MB21D2, MBD2, MBOAT1, MDP1, MEAK7, MED14, MED31, MEP1A, MEPE, MIA2, MIPOL1, MIS18A, MKLN1, MKX, MMP15, MOCOS, MRPL9, MSANTD2, MST1, MST1R, MT1A, MT1M, MT2A, MTF1, MTFR2, MTHFD2L, MTPAP, MUCL1, MVB12B, MYEF2, MYH3, MYO1D, MYO6, MZB1, NAT14, NAV1, NBDY, NCAPH2, NCBP3, NECTIN1, NEK1, NET1, NEURL1, NFIA, NINL, NKD1, NLGN2, NLGN3, NME7, NONO, NOS3, NOXA1, NOXRED1, NPC1, NPIPB12, NPPC, NPTN, NRSN2, NSFL1C, NSMF, NT5DC3, NUDCD2, NUMBL, NUPR1, OBSCN, OCEL1, OGFOD3, OMG, ORM1, OSCP1, OSGIN1, OTOF, PABIR1, PACRGL, PAIP2B, PAPSS2, PBK, PCBD2, PCGF1, PDCD1, PDE3A, PDE7B, PDP1, PDZD4, PDZK1, PEF1, PEX5, PFN2, PGA3, PHF7, PHF8, PHGDH, PHKA1, PHYH, PICALM, PIDD1, PIGZ, PIP5K1B, PIR, PKD1L1, PKIB, PKN3, PLA2G6, PLA2G7, PLEKHA7, PLEKHG3, PLEKHG4, PLK4, PLPP7, PLPPR3, PMF1, PMPCB, PNMA6A, PODXL2, POGLUT2, POLA2, POU3F1, PPDPF, PPM1J, PPP2CA, PPP4R4, PRIM2, PRKCE, PROC, PRRG1, PRX, PSD, PSIP1, PSMD9, PTBP2, PTCD2, PTPRC, PTPRF, PTPRK, PXDC1, PYCR1, QDPR, RAB11FIP3, RAB30, RAB38, RAB3A, RAC3, RAD51, RAD54L, RAMP1, RAPGEFL1, RASA4B, RASGRP2, RASL10A, RBP7, RDH12, RDH5, REP15, RFX3, RGS11, RGS20, RIBC2, RIC3, RIPOR2, RLIG1, RNASE2, RNASEK, RNASET2, RNF170, RNF207, RNPS1, RO60, ROR2, RORA, RPS26, RPS6KA5, RPS6KL1, RSPH9, RTL3, RUFY2, RUFY4, RUMY4, RYR3, S100A2, S100A3, S100A9, S1PR1, SACK1D, SAMD13, SAMD14, SARDH, SCAMP3, SDCBP2, SEMA3B, SEMA5A, SENP1, SERF1A, SERINC5, SERPINE2, SERPINF2, SERPINI2, SERTAD1, SGO1, SGPP1, SH2D4A, SH2D6, SH3TC1, SHLD1, SIGLEC16, SLA, SLAIN2, SLC12A2, SLC15A2, SLC16A4, SLC16A7, SLC22A5, SLC25A17, SLC25A27, SLC25A48, SLC25A52, SLC29A4, SLC2A5, SLC30A6, SLC35A3, SLC35A5, SLC35D4, SLC35E4, SLC41A3, SLC4A8, SLC5A6, SLC75A1, SLC7A6, SLX1B, SMARCD3, SMG9, SMIM10, SMU1, SNAI1, SNAP23, SNX7, SPAG16, SPAG8, SPATA24, SPDYA, SPON2, SPRY1, SPTBN4, SQSTM1, SRPX2, SSTR2, ST3GAL1, STAG1, STAP2, STIM1, SULT1A4, SULT1B1, SUMF2, SWT1, SYCP2, SYCP3, SYDE1, SYNC, SYNJ1, SYP, SYPL2, SYT6, TACC2, TAF4B, TAL2, TAPBPL, TAS2R19, TBL1XR1, TCEANC, TCF7, TDO2, TEAD2, TEAD3, TECTA, TGFB1I1, TGFB2, THNSL2, TIE1, TINAGL1, TLR9, TMEM106C, TMEM161B, TMEM17, TMEM175, TMEM18, TMEM182, TMEM266, TMEM267, TMEM42, TMSB10, TMX1, TNFRSF10A, TNFRSF18, TNFRSF4, TNIK, TOP1, TOPORS, TOX2, TPD52, TPD52L1, TPK1, TPM1, TRAPPC13, TRDMT1, TRIM45, TRIM61, TRIM73, TRIM9, TRMT10A, TSFM, TSGA10IP, TSNAXIP1, TSPAN6, TUBD1, TUBE1, TULP4, TXNDC11, UCN2, UGCG, UHMK1, ULK3, UNC13A, UNC5C, UQCC6, USP34, USP50, USP54, VPS9D1, VSTM1, VWA3B, WARS2, WASHC1, WASHC2A, WBP11, WDR17, WDR18, WDR19, WFDC2, WNK2, WNT4, WNT5A, WWC1, WWC2, XPNPEP2, XPNPEP3, YJU2, YPEL4, ZC3H11B, ZC3H13, ZCRB1, ZDBF2, ZDHHC19, ZDHHC23, ZDHHC24, ZEB1, ZFP37, ZFYVE16, ZFYVE9, ZIK1, ZNF165, ZNF19, ZNF212, ZNF28, ZNF281, ZNF283, ZNF442, ZNF528, ZNF559, ZNF596, ZNF599, ZNF620, ZNF780B, ZNF792, ZNF814, ZNF83, ZNF91, ZNF93, ZRANB3, ZSWIM8

Column: Table_3.xlsx-Sheet1-Unnamed_1
Caption: 52 transcripts respectively, that specifically correlate with each lipid class ( Figure 5B ; **Supplementary Table 3**)  Click here for additional data file
Genes (63): ACOT1, ACOT4, ADIRF, AKAP3, ALK, APBB1, ARHGEF39, ASB2, ASIC1, CAPN14, CD151, CEACAM1, CNN3, CPVL, CRYZ, CTSA, CX3CR1, CYTL1, DDX19B, EFEMP2, EPB41L2, ERAP1, ETV1, FCER2, FST, GOLM1, GRK5, GSDME, GXYLT2, HMCN1, HOXA1, HOXB6, IGFBP7, IL7, IMMP1L, KLHL35, LAMC2, LARGE1, LGALS12, MEF2B, METTL6, MMEL1, NIPAL2, NPHP1, NTAQ1, PEAR1, PHYHD1, PIGX, RFNG, RPSA2, SCD5, SERF1B, SHROOM4, SLC50A1, SLC9B2, SPNS2, SSC4D, SULT1A1, WNT6, WT1, ZNF404, ZNF502, ZNF90

Column: Table_3.xlsx-Sheet1-Unnamed_2
Caption: 52 transcripts respectively, that specifically correlate with each lipid class ( Figure 5B ; **Supplementary Table 3**)  Click here for additional data file
Genes (47): ALKBH8, AMIGO1, ARHGEF19, ATP9A, C1QB, CADM1, CCL8, CCNDBP1, CD209, CD320, CDKN1C, CHIT1, CHST2, COBL, DCAF4, DNAJB12, EPDR1, FAM124A, FNBP1L, G0S2, GDF15, HAMP, IGSF6, IQGAP2, KALRN, KRT79, LYNX1, MORN1, MYOM1, NHERF2, NHSL1, NID1, NNT, PIM3, PLEKHH1, POFUT3, PRF1, PTTG1IP, RAF1, RGPD6, RNPEP, SOCS3, TDRD3, TRIB3, TTC21B, ZNF215, ZP3
